Source: Rummagene, which extracts columns of genes from supplementary tables. Genes are given as human symbols even where the study used another organism, and not in the table's order.

Genes (1456): A2M AARD AARS1 ABCB1 ABCC12 ABHD11 ABHD14B ACAD9 ACAP3 ACE ACOT7 ACOX2 ACP2 ACP6 ACSL5 ACSM1 ACSM4 ACTC1 ACTG2 ACTL8 ACTR1A ACTR8 ADAM2 ADAMDEC1 ADAMTS6 ADAMTSL2 ADGRE1 ADISSP ADRA2C AGAP3 AGGF1 AGTR1 AIG1 AKR1B15 AKT1S1 ALB ALDH1A1 ALDH1A2 ALDH1L1 ALDH3A1 ALKBH4 ALOXE3 ALPG ALPK1 AMY2A ANGPTL4 ANGPTL6 ANKRD13B ANKRD35 ANKRD39 ANKRD40 ANP32B ANPEP ANTXR2 ANXA11 ANXA7 AP1M1 AP1M2 APBB1 APEH APH1A APP ARHGAP15 ARHGAP36 ARHGAP42 ARHGDIB ARHGDIG ARHGEF16 ARID1A ARK2C ARL6IP1 ARPC1B ARRB2 ARRDC1 ARRDC3 ART3 ASB2 ASB6 ASB9 ASF1B ASGR1 ASGR2 ASL ASPG ASPHD2 ATF7 ATOH8 ATP5MC1 ATP6V0A4 ATP6V0E1 ATP6V1G2 ATP8B3 ATXN7L2 ATXN7L3B AUP1 AURKB AVP AVPI1 AZGP1 AZU1 B3GALT6 B4GALT7 B9D1 BAIAP2 BAIAP2L2 BARHL2 BAX BBOX1 BCAN BCL2L12 BCL6 BCL9L BCORL1 BDH2 BEGAIN BEX2 BFAR BFSP2 BID BIK BIN1 BIRC3 BIRC5 BLK BMP6 BORCS6 BORCS8 BPIFB1 BRD2 BRDT BRK1 BSPRY BTBD16 BUD23 C12orf75 C19orf81 C19orf84 C1QL1 C1QTNF12 C1orf105 C1orf115 C1orf56 C1orf87 C2orf80 C4BPB C4orf46 C5orf52 C6orf141 C8orf48 C8orf88 C9 C9orf40 C9orf50 CA10 CA3 CABLES1 CACNA1B CACNB3 CACNG2 CADM2 CALB1 CALB2 CALCB CALHM4 CALHM6 CALR CAMK2B CAMSAP2 CAPN12 CARD19 CASK CASZ1 CAV1 CBARP CBY1 CBY2 CCDC106 CCDC110 CCDC120 CCDC141 CCDC149 CCDC170 CCDC178 CCDC28B CCDC63 CCDC74B CCDC80 CCK CCL17 CCN6 CCNA2 CCNB3 CCNG1 CCP110 CCSAP CD163L1 CD164L2 CD1D CD1E CD38 CD3D CD3G CD44 CD48 CD5L CD7 CD82 CD86 CD96 CD99 CDA CDC14B CDC42EP4 CDC45 CDC6 CDCA3 CDCA7 CDCA8 CDH13 CDH15 CDH24 CDH7 CDK17 CDK18 CDKN3 CDO1 CDT1 CDX4 CELF4 CENPA CENPK CENPM CENPU CEP55 CEP70 CERKL CERS1 CERS5 CES1 CES4A CETP CFAP77 CFL1 CGA CHAF1A CHCHD5 CHCT1 CHD1L CHD5 CHD7 CHI3L2 CHMP2B CHMP4C CHRDL2 CHRNA1 CIDEC CINP CIRBP CIROZ CITED1 CITED2 CITED4 CKM CLC CLCNKA CLEC1B CLGN CLIC1 CLIC3 CLIP2 CLPS CLSPN CLYBL CMC1 CNFN CNGB3 CNMD CNN1 CNOT3 CNPY1 COA3 COA4 COA7 COBL COG1 COL11A1 COL11A2 COL13A1 COL18A1 COL21A1 COL24A1 COL28A1 COL4A1 COL9A1 CORO7 COX16 COX8A COXFA4L3 CPA5 CPB1 CPLANE2 CPN1 CPNE8 CPSF4 CPVL CREB3L3 CREB5 CRELD1 CRH CRIP2 CRISP1 CRISP2 CRLF1 CRTAM CRTC1 CRYAA CRYAB CRYBA1 CRYBA2 CRYBA4 CRYGC CRYGD CRYL1 CSH1 CSN1S1 CSRP2 CST1 CST3 CSTA CTNNA3 CTSA CTSF CTSG CTSW CUBN CUEDC2 CWH43 CXADR CXCL14 CXXC1 CXXC4 CXorf58 CYB561D2 CYBC1 CYC1 CYLD CYP4Z1 CZIB DAB2IP DACH1 DACH2 DALRD3 DAO DAPP1 DAW1 DBI DBX2 DCAF12 DCAF12L1 DCAF8L1 DCDC2 DCPS DCT DCTPP1 DDIT4L DDR1 DEF6 DEFA5 DEGS2 DEK DEPP1 DERL3 DES DEUP1 DGAT2 DGKB DHCR7 DHODH DIPK1B DIRAS3 DLGAP3 DLGAP4 DLX6 DMKN DMRT1 DMRTA2 DNAAF3 DNAH11 DNAH12 DNAH17 DNAJA4 DNAJB1 DNAJC17 DNAJC19 DND1 DNMT1 DNMT3L DOK2 DOK4 DOK5 DPH7 DPPA2 DPPA5 DPYSL2 DPYSL3 DPYSL4 DRAM1 DRC1 DRC10 DRC7 DSEL DTX1 DTYMK DUOX1 DUSP10 DUSP5 DUSP6 DUSP8 DUSP9 DUT DYDC1 E2F2 E2F3 EDEM1 EEF1A2 EEIG1 EFEMP2 EFHD1 EFHD2 EGFL6 EGFLAM EGFR EGR4 EI24 EID1 EIF3K EIF4A1 EIF4EBP1 ELF4 ELOVL4 ELSPBP1 EMB EMC7 EMC9 EME1 EMX1 EPAS1 EPB41L2 EPHA1 EPHA5 EPS8L2 ERCC3 ERGIC3 ERICH2 ERICH5 ETNK2 EVA1A EVPLL EXD3 EXOSC5 EXT2 F10 F3 FA2H FABP6 FABP7 FADS6 FAIM2 FAM117A FAM131C FAM181A FAM181B FAM20C FAM216A FAM222A FAM25A FAM3D FAM81B FAM9B FAM9C FANCG FBLL1 FBP1 FBXL16 FBXO47 FBXO5 FBXW5 FBXW8 FCER1A FECH FEZ1 FGD1 FGF14 FGF18 FGFR3 FGL1 FIGLA FKBP10 FKBP1B FLII FLNC FMR1 FNDC10 FNDC4 FOLH1 FOLR1 FOLR2 FOXC2 FOXD1 FOXF2 FOXG1 FOXL2 FOXP4 FOXRED1 FRMD4A FRMD6 FSD1 FTL FXYD1 FXYD5 FXYD7 G6PC3 G6PD GABBR2 GABRB1 GABRB2 GABRD GABRG1 GAGE12H GAGE12J GAGE2A GAL GAN GATA2 GATA3 GBP1 GBP4 GBP7 GCDH GCNT1 GCNT2 GDF3 GDPD5 GEMIN8 GFRAL GGACT GIMAP7 GINS2 GLDC GLIS2 GLYCTK GML GMNN GNAI2 GNB2 GNG3 GON7 GPC3 GPX3 GRIN2B GRXCR1 GSG1L GTPBP2 GTPBP3 GUCY1A1 GUK1 GZMH H1-1 H2AC17 H2AC20 H2BC1 H3C2 HABP4 HACD4 HARS2 HAS1 HAUS5 HBE1 HBZ HCK HCRT HCRTR2 HCST HDDC3 HEMK1 HEPHL1 HES4 HES5 HEY2 HHEX HIBADH HID1 HJURP HK1 HLA-A HLA-DPA1 HLA-DPB1 HLA-DQB1 HLX HMG20B HMOX1 HMSD HNF1B HOMER3 HOPX HOXA7 HOXB7 HOXC9 HOXD11 HPD HPN HPSE HRH3 HSD11B2 HSD17B13 HSD17B8 HSPA5 HTATIP2 HTR2A HYAL2 HYAL4 HYOU1 IDH1 IDH3G IFIH1 IFITM2 IFNL1 IFT22 IGFBP1 IGFBP3 IGSF10 IGSF21 IGSF8 IGSF9 IHO1 IL17RE IL18 IL1R2 IL20RA IL6R IMPA2 IMPG1 INCA1 INKA1 INPP4B INPP5K INSC INSL6 INSR IRF6 IRF7 IRX2 IRX4 IRX5 ISCA2 ISG15 ISL1 ITGA1 ITGAE ITGB4 ITIH2 ITLN1 ITPKB JPH2 JSRP1 KATNB1 KCNAB1 KCNC4 KCNH2 KCNJ16 KCNMA1 KDF1 KDM2B KEAP1 KHDC1L KIAA0040 KIF26B KIFC2 KIRREL3 KISS1 KLC3 KLHDC8A KLHL1 KLHL15 KLKB1 KMO KNG1 KRT12 KRT18 KRT19 KRT25 KRT26 KRT27 KRT28 KRT31 KRT36 KRT7 KRT72 KRT83 KRT9 KYNU L1TD1 L3MBTL1 LAG3 LALBA LAMB3 LANCL2 LAPTM4B LAYN LCN1 LENG9 LEO1 LGALS3 LGALS4 LGI1 LHB LIMS2 LIN7B LIPI LLGL1 LMCD1 LMO4 LMX1B LNX1 LONRF2 LOX LPA LRRC2 LRRC34 LRRC39 LSM5 LSP1 LUZP2 LXN LYZL4 LZTS2 MACROH2A2 MAFA MAFB MAGEA10 MAGEA4 MAGEB10 MAGEB2 MANEAL MAP1B MAP7 MAPK12 MAPK3 MAPK8IP1 MAPKAPK2 MAPKAPK3 MARCO MARVELD2 MAST2 MATN4 MCF2 MCOLN3 MCRS1 MEIOB MELK MEN1 METAP1D METRNL METTL21C METTL26 METTL27 METTL9 MEX3B MFHAS1 MFSD8 MGST2 MICALL1 MID1IP1 MIF4GD MISP MKI67 MLX MMD MMP11 MMP2 MMP9 MOCS1 MORC1 MORN4 MOSPD3 MPC1 MPV17 MRM1 MROH2B MROH6 MRPL15 MRPL18 MRPS26 MS4A8 MSH2 MSH6 MSL3 MSRA MSRB1 MSRB3 MT1E MT1G MT3 MTSS1 MTURN MUC12 MUC16 MUC5B MUCL1 MVB12A MX1 MXD3 MYBPC1 MYBPC3 MYCBPAP MYCN MYH1 MYH13 MYH2 MYH4 MYH7 MYH8 MYL10 MYL4 MYO3B MYOD1 MYOM2 MYPOP MYRFL NAA40 NACA2 NANOGNB NANOS3 NAPSA NAV3 NBPF10 NCF1 NCF2 NCF4 NCKAP5 NCOR2 NCR3 NDUFA11 NDUFA3 NDUFS5 NDUFS7 NDUFV3 NEB NEDD8 NEMP1 NES NEXN NFKBIA NFS1 NIPA1 NIPSNAP1 NIPSNAP3A NKAPL NKX6-2 NLE1 NLRP5 NME4 NMRAL1 NMRK2 NMU NNMT NOC4L NOL4 NOL4L NOLC1 NOP53 NOTUM NPC2 NPR3 NR2F1 NR3C1 NR4A2 NRAP NRG1 NRG2 NTRK1 NUAK1 NUB1 NUCB1 NUDT14 NUDT16L1 NUDT17 NUDT22 NUF2 NXPH4 ODAD2 OLIG1 OPTN ORAI3 OTOA OVOL2 OXT PABIR1 PABPC4 PADI4 PAK3 PAK4 PAK6 PALLD PALMD PANX2 PARP4 PARS2 PARVB PAX5 PBXIP1 PCDH15 PCLAF PCP4 PCYOX1L PDIA6 PDLIM3 PDLIM4 PEBP1 PEBP4 PEDS1 PET117 PEX10 PF4 PFKP PFN1 PGAP2 PGAP4 PGC PGF PGRMC1 PHC2 PHF8 PHGDH PHKG2 PIGH PIGO PIGS PIGT PIH1D1 PIK3C2G PIK3IP1 PIK3R6 PIM1 PIP4P2 PISD PIWIL4 PLA2G15 PLA2G4C PLAAT3 PLAAT5 PLBD1 PLEK2 PLEKHA4 PLEKHH3 PLPP2 PLPP6 PLPPR3 PLPPR5 PLTP PLXND1 PMAIP1 PNKP PNOC PODXL2 POLN POLR1G POLR3K POSTN POU2AF3 POU3F1 POU6F2 PPDPFL PPM1J PPM1M PPP1R1B PPP1R1C PPP1R26 PPP1R36 PPP1R3F PPP2R1A PPP2R2C PPP3CB PPP5C PPP6R1 PPT1 PRADC1 PRDM1 PRDM11 PRDM6 PRDM9 PREB PRKCB PRL PRLH PRMT5 PRMT6 PROS1 PRR22 PRR35 PRRG4 PRSS21 PRSS3 PRSS36 PSAT1 PSMB4 PSMD5 PSME2 PSMF1 PTGFR PTGIR PTGR2 PTH1R PTMA PTN PTPN5 PTPN7 PTPRS PTRHD1 PTS PVALB PWWP2B PYCR1 PYCR3 PYGL QTRT1 R3HDM2 RAB11B RAB25 RAB31 RAB36 RAB38 RAB3A RAB3B RAB3C RAB41 RAC3 RACK1 RALYL RAMP1 RARA RASGEF1A RASGEF1B RASGRP1 RBBP4 RBM24 RBP1 RDH12 RDM1 RECK REEP2 REG1A REG4 RELL2 RERGL RETSAT REX1BD RFC5 RFNG RFPL3 RFPL4A RFX6 RFXANK RGR RGS14 RHD RHEBL1 RHOBTB3 RHPN1 RIC8A RILPL1 RIMKLA RIMS1 RINL RITA1 RMI2 RNASEH2A RNASET2 RNF14 RNF183 RNF208 RNF212B RNF5 ROM1 RORB RPE RPGRIP1 RPL22L1 RPRM RPS4X RRBP1 RRM2 RSAD1 RSPH1 RTL8C RUNX3 RUSC1 RXRG RYR1 RYR2 S100A2 SACK1A SACK1F SAG SAMD11 SAMSN1 SAT1 SATL1 SCARB2 SCGB3A1 SCGN SCML2 SCN9A SCNN1B SCRN2 SCT SCTR SDF2L1 SDHAF1 SDHD SDK1 SDR16C5 SDR39U1 SEMA3E SERHL2 SERPINA1 SERPINB5 SERPINB7 SERPINB8 SFMBT1 SH2B2 SH3BGRL3 SH3D19 SH3GL2 SHC1 SHC2 SHC3 SHD SHISA6 SHISAL1 SHISAL2B SHMT1 SKIDA1 SLBP SLC10A4 SLC18A2 SLC1A6 SLC1A7 SLC22A1 SLC22A2 SLC25A11 SLC25A22 SLC25A29 SLC25A43 SLC26A11 SLC30A10 SLC35B2 SLC35E2B SLC38A8 SLC41A3 SLC43A1 SLC44A1 SLC49A4 SLC66A3 SLC67A1 SLC7A7 SLC9A6 SLCO6A1 SMAP2 SMARCB1 SMARCD3 SMIM29 SNAI1 SNAP91 SNAPC2 SNAPC5 SNCG SNN SNRNP25 SNTG2 SNUPN SNX21 SOCS1 SOD3 SOHLH2 SORBS2 SOX1 SOX10 SOX15 SOX17 SP5 SPACA1 SPAG1 SPAM1 SPATA20 SPATA24 SPC24 SPC25 SPDEF SPDYC SPEF1 SPEG SPG21 SPHK1 SPI1 SPINK5 SPINK6 SPINT1 SPNS3 SPO11 SPOCD1 SPRR2F SPRR2G SPRY2 SPRYD4 SPSB1 SPTA1 SPTB SRRT SS18L2 SSX2 SSX2B ST14 ST3GAL4 STAP2 STK25 STMN3 STMN4 STUB1 STX4 SUCLG2 SULT2B1 SUMF1 SUMF2 SUN3 SUPT5H SURF2 SUSD4 SV2C SVEP1 SWI5 SYCE1L SYCE2 SYCP1 SYNE1 TAC3 TAF7L TATDN2 TBC1D12 TBC1D2 TBC1D8 TBCB TBCEL TBL2 TCEA2 TCEAL2 TCF19 TCF3 TCHH TCL1A TCN1 TCN2 TCTN1 TDO2 TDRD1 TDRD5 TDRD7 TEAD4 TEDC1 TENT4A TESK1 TESPA1 TEX12 TFAP2B TGFBR3L TGIF1 TGIF2 TGM2 TH THBS4 THEMIS2 THSD7A TIMM8B TINAG TK1 TKFC TKTL1 TLCD3B TMC5 TMED9 TMEFF2 TMEM107 TMEM121B TMEM134 TMEM143 TMEM163 TMEM176B TMEM177 TMEM181 TMEM186 TMEM203 TMEM220 TMEM223 TMEM231 TMEM247 TMEM31 TMEM45A TMEM63B TMEM71 TMEM74B TMIGD2 TMPRSS11D TMPRSS15 TMPRSS6 TMUB1 TMX2 TNFAIP1 TNFAIP2 TNFSF13B TNNC1 TNNC2 TOP2A TOR1A TOR3A TP53I13 TPBGL TPO TPRX1 TRABD2A TRAF3IP3 TRAPPC1 TRAPPC6A TRARG1 TRH TRIM2 TRIM29 TRIM42 TRIM49D1 TRIM51 TRIM60 TRPC5OS TRPT1 TRPV2 TRUB2 TSC22D3 TSEN2 TSLP TSNAXIP1 TSPAN12 TSPAN16 TSPAN17 TSPAN33 TSPAN8 TSPYL2 TSPYL4 TSTD1 TTC39A TTI2 TTN TTYH1 TUBA1A TUBA3C TUBA3D TUBA3E TUBB2A TUSC1 TWIST1 TXNDC12 TXNRD2 TYMS TYR TYW2 UBAP1L UBE2C UBE2T UBTD1 UBTD2 UCKL1 UGT2B7 UGT3A2 ULK3 UNC13C UNC80 UNK USP11 USP13 USP2 USP35 USP4 UTF1 VARS2 VCAM1 VCPKMT VGLL2 VIM VIP VIT VPS52 VSIG10L VSTM1 VSTM2A VSTM2L VTN VWA5B2 WDFY4 WDR45 WDR49 WDR54 WDR6 WDR83 WDR83OS WDTC1 WFDC2 WIPF3 WNT2 WNT3 WNT4 WNT5A WTIP XRCC2 YDJC YPEL1 YY1 ZAP70 ZBED4 ZBED8 ZBTB43 ZC3H11D ZDHHC4 ZFP90 ZFPM1 ZKSCAN4 ZMYM1 ZMYND10 ZNF213 ZNF217 ZNF239 ZNF296 ZNF358 ZNF385B ZNF385D ZNF428 ZNF446 ZNF462 ZNF512B ZNF532 ZNF608 ZNF628 ZNF697 ZNF704 ZNF768 ZNF77 ZNF804A ZNHIT3 ZP2 ZWINT
Column: NIHMS2151802-supplement-2.xlsx-Sheet5-Genes_enriched_in_PIWIL4_vs_NANOS3_cells_identified_by_scRNAseq_analysis

Paper: PMC13003925
